Gene lists read by software from the paper's tables and supplementary files (Rummagene). Names were converted to human gene symbols, whatever the organism studied; row order is not kept.

Genes (803): ZNF394, TUBB3, PCBP3, TNRC18, SUPT6H, NEK7, P3H1, MTA1, PRPF8, EIF5B, MOGS, RBMS1, RBM12, BICC1, PLEKHO1, GOLGA4, MBOAT7, GATD1, SPON2, CNTLN, PTPN14, SH3BP2, PPP4R1, RPS4X, NFS1, FSHR, TSPAN5, BTAF1, RBMS3, DVL3, ZNF780B, IRF3, UCHL1, STAT2, TANK, STARD13, PNISR, RPS6, CDKL3, FARP1, ALDOA, PRR14L, TOLLIP, RBM12B, COL1A1, MPZL1, STC2, MAN1A2, RTN4, SPTBN1, ANAPC10, LRP1, TLE5, LAMA4, IFRD1, PDCD6IP, SYNPO2, N4BP2L2, PLXNB2, TECPR1, CAAP1, MON2, SON, SMARCC2, MAGED1, PCDHGC3, ZNF644, SETD2, CSNK1A1, MYO10, GPBP1L1, HDLBP, RAB2A, SLC25A29, SPARC, TMBIM6, PXDN, CTNND1, FKBP10, ZHX3, ABI1, TEAD1, APLP2, ZNF587, PAM, DCTN1, MBD5, PTK7, ADAMTS1, POGZ, SAMD4A, PTK2, TMEM176B, BCAT1, IGFBP5, ZNF518A, SH3BP4, GNAI2, TET2, HEG1, SFPQ, ERCC6L2, PTPRS, CFLAR, BMP1, ATP2A2, RANBP2, PRDM2, ARHGEF2, DNAAF9, MAP3K12, SYNPO, SPEN, LOX, APPL2, ARHGEF17, C2orf42, ARID1A, PLD3, SZT2, PTGR1, MOB2, UBP1, TGFB1I1, CORO1C, TXLNA, AOPEP, ST6GAL1, SDC4, RBM14-RBM4, NR2F2, DSEL, LARP1, RSRP1, PCED1A, CTTN, TMEM135, CD63, SGSM2, B2M, KIAA0753, AFF3, HNRNPR, MLXIP, TRIP12, SLC38A1, XPO6, RBM4, SERPINH1, NT5DC2, GOLGA3, DDX17, CTBP1, NES, CSPP1, NAPG, GTPBP2, REV3L, GCN1, KCNG2, CHD4, WSB1, GLG1, OAZ1, NFAT5, CHD6, STARD9, MRNIP, TFPI, CERT1, RABEP1, STK25, LRCH3, ADAM9, FAT4, AKAP12, GOLGB1, EIF4G1, WDR26, APP, CTSB, MSL1, SEC23IP, PHB2, ZFTRAF1, SCMH1, CDC42EP3, SFXN1, ZDHHC8, IGFBP4, RFX7, HIF1A, ZMYM2, TTC28, RDH11, DDIT3, PRSS12, MARS1, NUMA1, CRIM1, AMBRA1, EHMT1, PDGFRA, SCLT1, RPS20, CLASP1, LBH, ARHGAP28, GLCCI1, CEP295NL, DMXL1, MYH10, AMPD3, CCSER2, ZNF587B, ZNF462, C1R, MAPK8IP3, ALCAM, USP32, IVNS1ABP, S100A6, PDLIM7, AARS1, TOP2B, SEC31A, PKD1, COL6A2, ZFAND5, SYTL2, COL5A1, RBM14, CHD3, TTC3, AGO3, TRA2A, BLTP1, USO1, SLC3A2, AKAP8L, SMARCC1, INO80E, SEC24B, ATP8B2, ZHX1, FYCO1, SQSTM1, RAB5C, ZBTB38, AHI1, MAP1A, UBA1, ARHGAP8, HIVEP1, ASCC3, ATXN2L, TBC1D5, FBN2, MAML2, AP3B1, ZNF292, GNA12, NAB2, KIAA0930, CORIN, FLNC, PSAP, PDE5A, PACS2, EVL, TRIM8, ANKRD39, PHYKPL, PTPN23, PAFAH1B1, PRKD1, FBLN1, MTRFR, PPP2R2D, ADM, ARMCX4, ACTN1, NAV3, VPS13D, EDF1, QTRT1, LTBP4, LAMB2, NUCKS1, EVC, CLASRP, LIMS1, POLR2A, BDKRB2, VCP, SRRM2, AP5Z1, MBTPS1, FADS3, SLX4, SHMT2, GOLM2, CD151, TKT, HSPG2, CALCOCO2, TPST1, PHIP, F3, LITAF, RTN3, PTPN12, ACIN1, TBC1D9B, SVEP1, TPM1, GNAS, PIGG, MYLK, TPM2, GCC2, COL4A2, CSDE1, SPTAN1, GOLGA2, UBE2I, C14orf132, CAV1, DDB1, PVR, WARS1, CENPF, TMX2, SEMA3B, NSD2, LY6E, ENO1, DENND2A, PRRC2C, ERC1, NRIP1, NEK1, DENND3, CDKN1A, CPSF7, MYH11, NNT, FAT1, ITGA5, ZNF236, SACS, TRO, GALNT2, PARD3B, SPAG7, DBN1, PTPRK, AHCYL1, ITGB1, VCAN, ATP9B, LDHB, TCF25, CREB3, MAP7D1, FOXN3, NFE2L2, ASH1L, STOM, TPM4, KDM5A, MAEA, AXL, DBNL, OXSR1, COL3A1, RBMX, EPAS1, DNAH5, TRPA1, CD44, CCNL2, INTS3, ZFP41, SLC35D1, CCDC144A, IQGAP1, P3H3, COL7A1, HUWE1, RNF24, CTDSP2, MPRIP, FZD2, SHPRH, RUNX1, UGGT1, TNFRSF12A, USP47, POR, LIMA1, SDHA, ULK1, EXOC6B, SCD, KRTCAP2, EHD2, BRF1, NONO, CHD2, BDNF, CLK2, YEATS2, RNH1, PRKACB, PCDH18, MBD6, POLE, DGCR8, FNIP1, NIN, PDCD4, JUP, COL1A2, CD9, USP48, NUP88, GAS6, SDK1, ANKRD11, UBR4, TIMP2, ZNF469, CNOT12, PFKL, F2R, COL14A1, RBM25, OPN3, ZZEF1, ZHX1-C8orf76, BAZ1B, VIM, TUSC2, MACROH2A1, KLHL5, PCDHGA11, FHIP2B, GIGYF1, PLAU, EIF4G2, LDLRAP1, KIAA0232, DDX5, ZNF207, NF1, PCDHGC4, DMTF1, ZNF106, ALPK2, ERCC3, RBM6, LASP1, TAGLN, SPECC1L, TRAPPC12, DAB2, TUBGCP6, HERC4, GRINA, HNMT, CCBE1, TRIO, SLC38A2, MAP4, PELI2, XAB2, ZBED6, SCN9A, KDM6B, SBF2, FAM50A, CLTC, ARHGEF1, CHML, BPTF, FLNA, ITGA1, SRRM1, ARFGAP1, FNDC3B, PCDHGA12, ZBTB17, EPB41L2, ADNP, ZNF638, RABGGTB, TASOR2, SETD5, MYO9B, MAVS, KAT6A, PDXK, FLNB, PCDHGC5, BCL6, ZFC3H1, RRBP1, KMT2C, ANKRD23, TIAL1, AGRN, VOPP1, MATR3, TMF1, ANKRD10, RNF130, FN1, UNC45A, MAPK12, FNBP4, GPC1, SUGP2, RPS8, C1S, SPTLC3, ZNF407, VAC14, CAVIN1, RNF8, ERV3-1, GAK, TSC22D1, SYNE1, SRSF11, CNN2, QSOX1, MFAP4, SEL1L, DYNC1LI2, FBN1, ATG4C, MYO1C, MYADM, RHOBTB3, BCAR1, FUS, IGF2R, RPL14, ERGIC1, SLC39A13, PLOD1, MVP, RBBP6, MACF1, ANKIB1, ALG11, GANAB, GAPDH, SBNO2, CDK13, NKTR, SMARCA4, CPSF1, NABP1, PGD, RBM39, TAOK1, ANKRD12, PLCG1, CHD9, GTF3C1, SF3B1, VPS13B, CPQ, SHC1, PAN3, RALGPS2, MXRA7, ILK, HNRNPDL, IKBKB, CAMKMT, TTC17, ITSN1, U2AF2, SLC36A4, FHL2, ARHGAP29, SFSWAP, MYL12A, MXRA8, ZNF804A, DLC1, TNC, HNRNPLL, BAZ2A, KANSL2, KAT6B, APC, LAMB1, PNN, TRAFD1, CDK11A, LPP, ZC3H7B, UACA, RBPMS, LAMC1, DST, ACTG1, CEACAM19, TNFRSF19, ASAP3, GBE1, EEF2, POFUT2, PTPN13, TRANK1, GPR135, MAN2C1, RIF1, LMF1, FLCN, OSBPL8, ZKSCAN1, HECTD2, ANXA2, SEC63, COL6A3, SEC24D, RALGAPB, IARS1, SKIL, PRKCSH, RBM15, LUZP1, SAV1, SNTB2, MBOAT2, PCDHGB7, JCAD, EXOC7, COPA, MTSS2, AFAP1, SCAF11, CCDC88A, RAI14, CLIP1, AKAP9, LTBP1, MAPK8, SMG1, KANK2, COL6A1, DCBLD2, DCAF8, IFT140, ROCK2, ZNF605, PEAK1, COL12A1, CCDC80, TNRC6A, MYO1B, TIA1, TPR, CDK5RAP3, ILF3, PLEC, SRSF5, TNKS, ABHD5, FILIP1L, SRGAP1, EMILIN1, SH3YL1, DYNC1H1, LOXL2, PRR4, GLIS3, G6PD, LPCAT2, GPR108, SOS1, ZEB1, PLXNA3, LYVE1, CAST, ATN1, MYH9, INTS11, SEPTIN9, NAV1, SUPT5H, EHBP1, TRIP11, SPEG, ASPH, TGFBI, MCL1, LMNA, OGT, LRIG1, UTP14C, SIN3B, HDAC10, MAP1B, ACADVL, PSMF1, TNRC6B, FAM20C, ATM, PLEKHA5, MMP2, ERBB2, SLC12A4, RBM5, SETX, TP53I11, MAZ, TRIM32, MFGE8, IFNAR2, SNED1, KDM5C, GULP1, LCORL, ZSWIM8, B4GALNT4, LATS1, COL4A1, SURF4, THRAP3, NLGN2, BOD1L1, DENND4A, CHTOP, NBPF1, ITFG1, CCDC9B, CIRBP, PHLDA1, FSD1L, PSD3, CCM2, CHRM2, TBX2, ZEB2, UBR5, SENP7, THBS1, ACTA2, RNF213, GDI1, EFEMP1, VPS53, RC3H1, AHNAK, TRIM56, NID1, TRA2B, TOP2A, FIP1L1, NAALADL2, DCN, ABCC1, GLS, ARID5B, KIDINS220, S100A13, WNT2, CAPN2, STXBP5, ANXA6, TIMP3, MEGF9, NCOR1, VPS4A, VCL, BIRC6, CALD1, PLTP, RND3, FSTL1, PPIB, SNRNP70, WNT5A, CLCN6, TLN1, ZC3H11A, COPG1, GBP3, PHLPP1, LENG8, BDH2, P4HB, LTBP3, ACOX3, HIPK2, GREM1, COL5A2
Column: MSB-17-e9760-s010.xlsx-Annotation-Input_ID
Caption: compared with existing RBP motifs via Tomtom (http://meme‐suite.org/tools/tomtom). HMGB1‐bound mRNAs are listed in Dataset **EV1**  Dataset EV1  Click here for additional data file

Genes (808): NIN, TSC22D1, ZZEF1, GDI1, PHLDA1, SMG1, FSTL1, OGT, IRF3, CDKL3, TMEM135, SRGAP1, SH3BP4, ANKRD11, NAV3, LAMC1, CHD2, COL14A1, ADAMTS1, ITGA1, ZHX1, POFUT2, RSRP1, ACIN1, CCM2, SMARCC1, PLEKHO1, ADM, CHD9, ZNF638, ATN1, TAGLN, MBOAT7, HNRNPR, TBC1D5, LAMB1, PLOD1, MYO9B, MBD5, MACF1, KANK2, RBPMS, ANKIB1, RBMS3, PFKL, GLG1, ACTN1, SYTL2, STOM, INO80E, CHD4, PARD3B, SH3YL1, ALDOA, MPZL1, GNA12, TUSC2, P3H1, SRRM1, BCAR1, CLCN6, MAZ, C14orf132, RALGAPB, NBPF1, XPO6, USP32, DNAH5, SUGP2, LARP1, ZNF106, RBM14-RBM4, ITGA5, TIA1, CNOT12, N4BP2L2, PGD, F3, FHL2, KIAA0930, HDLBP, ZC3H7B, CD151, FIP1L1, REV3L, EPB41L2, LRIG1, GOLGA3, BDKRB2, RND3, CENPF, LTBP1, STAT2, SHC1, TNC, TRA2B, STARD9, AMPD3, SETD5, ZNF587B, RUNX1, COPA, B2M, SEL1L, EIF5B, SPAG7, FLNB, EXOC7, MYH9, TRO, S100A6, UACA, RBM14, STC2, LITAF, RNF130, RC3H1, ZDHHC8, MAP1A, NAALADL2, SACS, EHMT1, DMTF1, ANKRD12, NEK1, TRA2A, BIRC6, GLIS3, SYNPO, TMF1, COL4A2, MRNIP, ARHGAP28, RPS20, FZD2, EPAS1, TIMP3, MLXIP, JUP, GBP3, COPG1, ERC1, GULP1, LCORL, PLAU, WARS1, NR2F2, TASOR2, MTSS2, CAAP1, CEP295NL, FNBP4, DBN1, MYH10, CAPN2, PAN3, TGFBI, ANXA6, PHIP, RTN3, TMBIM6, BTAF1, RFX7, ATP2A2, HUWE1, CCBE1, ERV3-1-ZNF117, UBP1, ZFAND5, HERC4, EIF4G2, PDGFRA, TUBGCP6, RBM15, PTK7, VAC14, SMARCA4, LDLRAP1, CALCOCO2, FNIP1, HNRNPDL, GOLGA4, KDM5A, APPL2, KANSL2, ZNF804A, LUZP1, RRBP1, RNH1, CAST, NID1, SPECC1L, RABEP1, RBMX, SFPQ, ZBTB17, PLEC, WSB1, TRIO, ATG4C, ARHGEF2, TPST1, PRKACB, SDC4, TRIM8, ATXN2L, PEAK1, TPR, COL5A1, CCNL2, VCAN, COL12A1, FAM50A, PACS2, DNAAF9, TTC17, SURF4, FARP1, PRKD1, SUPT5H, DCN, TKT, GREM1, RBM6, SLC25A29, TRAFD1, AGO3, LDHB, MXRA7, FBLN1, VPS4A, PLEKHA5, SRSF5, LRP1, ZNF644, TRAPPC12, RABGGTB, NABP1, OAZ1, CD44, CLIP1, PLXNB2, SLC3A2, PRRC2C, MEGF9, RAI14, EVC, HIVEP1, SFXN1, FNDC3B, ADNP, ZNF292, MT-CO1, PIGG, S100A13, MAVS, DYNC1H1, LPP, RBM25, SDHA, MBOAT2, SERPINH1, FKBP10, HEG1, DBNL, PLD3, SCAF11, NR4A2, COL6A1, MVP, PRR14L, TNRC6A, BAZ2A, MPRIP, SPTLC3, FLNA, KMT2C, CTNND1, AHI1, CD9, DDX17, RDH11, ABI1, SETD2, SGSM2, AFF3, PXDN, BPTF, PCDHGC3, PELI2, NONO, CDC42EP3, ACTG1, PPIB, TTC3, ZFTRAF1, HECTD2, RALGPS2, SPARC, MYO1C, THRAP3, EHBP1, GLS, DCTN1, RBM4, C1S, AKAP12, LYVE1, RBM12B, CRIM1, SNED1, THBS1, MOB2, ILF3, IKBKB, SRRM2, FN1, BICC1, F2R, HIPK2, ZEB1, SZT2, BAZ1B, UTP14C, TOP2A, IQGAP1, RBMS1, CREB3, U2AF2, NUP88, PTGR1, TRIP12, MYLK, CPSF7, OSBPL8, ZC3H11A, SENP7, TIMP2, CLASRP, MYO1B, GIGYF1, POLE, COL6A2, PCDHGC5, TPM4, HNMT, SMARCC2, GCN1, DLC1, ST6GAL1, SFSWAP, ZBED6, BCAT1, FHIP2B, ZNF469, GOLM2, ZNF605, NAB2, ANXA2, MAN2C1, DGCR8, NSD2, ZNF587, NUMA1, LENG8, SPON2, MTRFR, SUPT6H, POR, CSPP1, EEF2, ERBB2, KCNG2, CNTLN, CSDE1, PRR4, TNKS, DENND4A, IGFBP4, ZHX1-C8orf76, GPBP1L1, PRSS12, FYCO1, MFGE8, ACOX3, TXLNA, AMBRA1, SBNO2, PCDHGB7, ZNF518A, RAB5C, ARHGAP8, CHRM2, CDKN1A, CCSER2, VCP, MYADM, AFAP1, TNFRSF12A, PAM, NAV1, COL5A2, MAP3K12, NUCKS1, SLC35D1, ALPK2, ALCAM, LRCH3, MAPK8IP3, PCED1A, KIAA0753, PTPN13, SEC24B, CAMKMT, RPS6, VPS13B, CORO1C, WNT5A, APLP2, PTPRK, DDX5, DENND2A, ABHD5, MT-ND5, XAB2, CDK13, COL7A1, CSNK1A1, LMF1, COL1A2, BLTP1, DYNC1LI2, POGZ, SPEN, JCAD, TECPR1, GPC1, SBF2, PVR, ZNF394, SNRNP70, NFS1, IFNAR2, LTBP4, BMP1, TPM2, TTC28, RTN4, CHTOP, CCDC144A, NFAT5, GNAI2, MYL12A, LAMB2, SEC23IP, SHPRH, SPTBN1, RPS8, GAPDH, QSOX1, EVL, AP5Z1, CTSB, RBBP6, RAB2A, ARID5B, PSAP, TMX2, SAMD4A, ANKRD10, MXRA8, HSPG2, UBA1, ZEB2, ENO1, KLHL5, TRIP11, TRIM32, G6PD, GOLGB1, RNF8, SCLT1, CTTN, NAPG, RBM5, C1R, PDE5A, ARID1A, ARHGEF17, FUS, FAT1, PCDH18, PRRC2B, SCD, CORIN, TRANK1, IGFBP5, HIF1A, FAM20C, AKAP9, PNISR, INTS11, P4HB, FBN2, PCDHGA12, PTK2, SOS1, ERCC6L2, PKD1, CTBP1, SF3B1, NEK7, SEPTIN9, DVL3, ZMYM2, NES, IARS1, MAPK8, ERV3-1, CDK5RAP3, FILIP1L, LAMA4, MSL1, NT5DC2, ARFGAP1, TOLLIP, SDK1, MACROH2A1, BOD1L1, AKAP8L, MMP2, VPS53, IFRD1, VPS13D, PCDHGC4, CHD3, BCL6, MAPK12, ZKSCAN1, OPN3, CTDSP2, PHLPP1, QTRT1, PTPRS, MBTPS1, SIN3B, ACTA2, MAP7D1, UBR4, ASCC3, POLR2A, MAP4, STK25, C2orf42, GPR135, PRDM2, ZNF462, YEATS2, ZFP41, IVNS1ABP, TRPA1, ANKRD23, PNN, TBX2, LTBP3, LOXL2, GANAB, DDIT3, CALD1, WDR26, TOP2B, AGRN, GCC2, CFLAR, APC, SEMA3B, PLTP, SETX, KIDINS220, ITGB1, VIM, CCDC80, SNTB2, ACADVL, KDM5C, UBE2I, SLC38A2, PHYKPL, GLCCI1, AP3B1, TBC1D9B, MON2, VOPP1, TEAD1, ARHGEF1, ZHX3, ZNF780B, B4GALNT4, PTPN14, AARS1, MAEA, ROCK2, GATD1, NLGN2, GNAS, NRIP1, PTPN12, PTPN23, TLE5, LOX, EXOC6B, SPEG, SHMT2, SCMH1, GAS6, CDK11A, AXL, MT-ND1, ULK1, TAOK1, CCDC9B, PRKCSH, LATS1, TET2, NFE2L2, SEC63, CLK2, CAV1, PCDHGA11, SEC31A, FSHR, ASPH, CCDC88A, ILK, ANKRD39, EIF4G1, ITSN1, MAN1A2, MBD6, GBE1, CPSF1, SLC39A13, CEACAM19, PDCD4, PDLIM7, SLX4, LIMS1, MAML2, EMILIN1, TUBB3, COL4A1, TGFB1I1, P3H3, TANK, STARD13, PPP4R1, EHD2, MATR3, DSEL, USP48, RBM39, TP53I11, AHCYL1, AHNAK, SRSF11, SAV1, ATM, UGGT1, IFT140, MAGED1, LY6E, TLN1, NNT, SLC36A4, LPCAT2, CLTC, MAP1B, TMEM176B, FLCN, MYH11, LBH, CAVIN1, ARMCX4, LMNA, TRIM56, ANAPC10, NF1, EDF1, RNF24, CNN2, LIMA1, ITFG1, HDAC10, OXSR1, ERCC3, KRTCAP2, HNRNPLL, CD63, ASH1L, UNC45A, SEC24D, ALG11, CERT1, TNFRSF19, TCF25, USP47, SYNE1, FOXN3, GALNT2, SQSTM1, ARHGAP29, ZNF236, BDNF, VCL, RHOBTB3, BDH2, PSD3, FSD1L, DST, MTA1, DDB1, SYNPO2, IGF2R, RANBP2, RPS4X, UCHL1, DENND3, COL1A1, DCAF8, CPQ, PPP2R2D, FBN1, GAK, TPM1, ZNF207, WNT2, RBM12, GTF3C1, KIAA0232, RNF213, DAB2, RPL14, COL3A1, EFEMP1, INTS3, PDXK, ATP8B2, AOPEP, ADAM9, STXBP5, PSMF1, ZSWIM8, RIF1, ABCC1, PHB2, FADS3, ZBTB38, CHML, TIAL1, BRF1, GTPBP2, GRINA, KAT6A, TNRC18, ERGIC1, MCL1, PRPF8, GOLGA2, MOGS, SON, FLNC, PAFAH1B1, SPTAN1, TSPAN5, NKTR, MYO10, SKIL, CIRBP, CHD6, NCOR1, ASAP3, SLC12A4, PDCD6IP, ZFC3H1, CLASP1, MFAP4, TNRC6B, KAT6B, ZNF407, APP, KDM6B, SVEP1, SH3BP2, PLCG1, UBR5, DCBLD2, GPR108, DMXL1, TFPI, LASP1, PLXNA3, PCBP3, COL6A3, USO1, SCN9A, SLC38A1, ATP9B, FAT4
Column: MSB-17-e9760-s010.xlsx-Annotation-Gene_Symbol
Caption: compared with existing RBP motifs via Tomtom (http://meme‐suite.org/tools/tomtom). HMGB1‐bound mRNAs are listed in Dataset **EV1**  Dataset EV1  Click here for additional data file

Paper: PMC8224457 (part 4 of 4)
